Paper: PMC7321725
Gene lists read by software from the paper's tables and supplementary files (Rummagene). Names were converted to human gene symbols, whatever the organism studied; row order is not kept.

Column: HEX-23-540.nxml--Participant_code
Caption: Twelve dieticians, aged 22 to 6**1**  Characteristics of participating dieticians (n = 12)D1D2D3D4D5D6D7D8D9D10D11D12
Genes (7): CENPX DIO3 USE1 DIO2 UBA7 ACKR2 MAB21L3
